Gene lists read by software from the paper's tables and supplementary files (Rummagene). Names were converted to human gene symbols, whatever the organism studied; row order is not kept.

Genes (32): BMP10, CAMP, CCL2, CCL20, CSF2, CXCL1, CXCL2, CXCL3, CXCL8, DEFB1, DEFB103B, DEFB4A, FGF1, FGF2, FN1, ICAM1, IL10, IL6, PI3, PIGF, RNASE7, S100A12, S100A7, S100A8, S100A9, SELE, SMAD3, SMAD4, TGFA, TGFB1, TNF, VEGFA
Column: pharmaceutics-14-01979.nxml--Symbol
Caption: in response to UV irradiation. AMPs and CCBMs were combined into a single dataset (**Table 1**)  Antimicrobial peptides (AMPs); chemokines, cytokines, and biomarkers (CCBMs); and other mediators were identified from ingenuity pathway analysis (IPA, Qiagen, Germantown, MD, USA), combined into a single dataset below, annotated for their IPA symbol, Entrez Gene name, Entrez Gene ID (human), cellular location, and function typeBMP10CAMPCCL2CCL20CSF2CXCL1CXCL2CXCL3CXCL8DEFB1DEFB103BDEFB4AFGF1FGF2FN1ICAM1IL6IL10PI3PIGFRNASE7S100A7S100A8S100A9S100A12SELESMAD3SMAD4TGFATGFB1TNFVEGFA

Paper: PMC9503046
